Paper: PMC10202093
Source: Rummagene, which extracts columns of genes from supplementary tables. Genes are given as human symbols even where the study used another organism, and not in the table's order.

Column: FNR-67-9256-s001.docx-1-Protein
Caption: Click here for additional data file
Genes (5): DDIT3, IL6, NOS2, MAPK8, HSPA8
